Paper: PMC7517134
Source: Rummagene, which extracts columns of genes from supplementary tables. Genes are given as human symbols even where the study used another organism, and not in the table's order.

Column: entropy-22-00606.nxml--Grid_Size
Caption: (Nu¯s) and the average Nusselt number (Nu¯) at N=3, Ω=250, Ra=105, H=0.5 and R=0.2. **Table 1**  Grid independent test for Ψmin, Nu¯s and Nu¯ at Ω=250, H=0.5, N=3, Ra=105 and R=0.2G1G2G3G4G5G6G7
Genes (5): BAG6, C6orf47, GPANK1, MSH5, PRB3
